Paper: PMC4198470
Gene lists read by software from the paper's tables and supplementary files (Rummagene). Names were converted to human gene symbols, whatever the organism studied; row order is not kept.

Column: v1.xml-Table_3-Gene
Genes (14): NUPR1 C3 TIMP3 CDKN1A DDIT4 NOTCH3 DAP EIF4EBP1 TGFB3 GZMA PRF1 CSF1 PERP GRIN1
